Gene lists read by software from the paper's tables and supplementary files (Rummagene). Names were converted to human gene symbols, whatever the organism studied; row order is not kept.

Genes (36): ABCA13, ABCC1, ANAPC7, ANKRD12, BPTF, BRAF, BRWD1, CNOT1, CPSF6, CRKL, CYP24A1, EIF3L, FNDC3B, GGA3, GSTM4, GTPBP4, MIB1, NCOA3, NEDD4L, NUFIP2, PCLO, RAB11FIP1, RAPGEF5, RARS1, RC3H2, SDCCAG8, SIRT5, SLK, SYNE2, TAOK1, TECPR2, TNFRSF21, UBN2, XPO1, ZNF800, ZZZ3
Column: Table_2.xlsx-Sheet1-Unnamed_4
Caption: as potential biomarkers and therapeutic targets for the diagnosis of SARS-CoV-2 is summarized in **Supplementary Table 2**  Click here for additional data file

Genes (165): ABCA13, ABCC1, ABL1, ACVR1B, ADORA2A, AFF4, ANAPC7, ANKRD12, AP1G1, ARFIP1, B4GALNT4, BACH1, BBS7, BCL3, BICC1, BMAL2, BPTF, BRAF, BRWD1, CASP8, CDC42BPB, CDK7, CEMIP2, CFLAR, CHD1, CHD2, CIRSR, CNOT1, CNOT2, CNOT6L, COL3A1, CPSF6, CRK, CRKL, CTPS1, CYP24A1, DAG1, DCLK1, DNAH5, DNAJB11, DOT1L, DPP3, DYRK1A, ECSCR, EGFR, EIF3L, EIPR1, ELL2, EPSTI1, FAM193A, FGD1, FGD6, FNDC3B, FNIP1, FSTL1, GGA3, GNB5, GSTM4, GTF3C2, GTPBP4, HAUS3, HAUS8, HDAC9, HEATR5A, HIC1, HMBOX1, HTRA1, ICAM1, IL12RB2, IRAK2, IST1, ITPR1, KDM3A, KLF6, KPNB1, LAMB3, LDAH, LIMS3, LMNB1, LRRK1, MCM6, MIB1, MLLT3, NBAS, NBN, NCOA3, NEDD4L, NFE2L2, NFKB1, NFKBIZ, NFXL1, NR4A3, NUFIP2, NUP155, NUP98, PAFAH1B1, PCLO, PHF20, PIK3R1, PLIN2, PSEN1, PSMA3, PSMD12, PSPC1, PTPRK, RAB11FIP1, RAE1, RAI14, RANBP2, RAPGEF5, RARS1, RASAL2, RASGRF2, RASGRP1, RC3H2, RELB, RERE, RGPD4, RNMT, SAMSN1, SDCCAG8, SERPINB9, SETD2, SH3RF3, SIRT5, SKIL, SLC11A2, SLC15A4, SLC23A2, SLIT2, SLK, SQSTM1, SRC, SRSF7, STAG1, STAT5A, SYNE2, TAF2, TANK, TAOK1, TASOR, TASOR2, TBL1XR1, TECPR2, TFCP2, THRAP3, TMEM98, TNFRSF21, TNKS, TNS3, TPX2, UBN2, UBXN7, UGCG, USP16, VPS13D, VRK1, XPO1, YES1, ZCCHC17, ZEB2, ZMYND11, ZNF398, ZNF800, ZZZ3
Column: Table_1.xlsx-Sheet1-Unnamed_7
Caption: the infection process, but the specific roles and mechanisms remain unclear. As shown in **Supplementary Table 1**  Click here for additional data file

Paper: PMC9681929
